Paper: PMC4136847
Gene lists read by software from the paper's tables and supplementary files (Rummagene). Names were converted to human gene symbols, whatever the organism studied; row order is not kept.

Column: pone.0105060.s009.doc-0-Experimental_conditiona
Caption: set of conditions is summarized in Table S1 and in the design matrix [26] (**Table S2**)  Factorial experiment: design matrix. Summary of the combination of factors and levels for the different 23 experimental conditions used in the factorial analysis. Effects refer to the physiological parameter investigated: L-lactate, D-glucose, the total ammonium nitrogen hemolymph concentration, hemolymph pH, and muscle glycogen concentration. The signs identifying the level of each factor in a given condition are shown in each box. To calculate the effect E, the results Ri for each condition Ci are added, each one with a sign in correspondence of a given column. aExperimental conditions as in Figure 1. bResults of analytical determinations of physiological parameters: concentrations of L-lactate, D-glucose, ammonia nitrogen, H+ (mM), and concentration of glycogen (in mg g−1). c n is the number of the equation described in Text SI (1. Material and Methods) used to calculate the given effect.(DOC)  Click here for additional data file
Genes (6): C2, C3, C4A, C5, C6, C7
